Paper: PMC13595018
Gene lists read by software from the paper's tables and supplementary files (Rummagene). Names were converted to human gene symbols, whatever the organism studied; row order is not kept.

Column: v1.xml-TABLE_2-
Genes (8): C12orf57, C2, C3, C4A, C5, C6, C7, C9
